Gene lists read by software from the paper's tables and supplementary files (Rummagene). Names were converted to human gene symbols, whatever the organism studied; row order is not kept.

Genes (5): CDH5, HEY1, HPRT1, RUNX2, SOX9
Column: 10456_2024_9927_MOESM1_ESM.docx-3-Target

Paper: PMC11303482
